Paper: PMC11912504
Gene lists read by software from the paper's tables and supplementary files (Rummagene). Names were converted to human gene symbols, whatever the organism studied; row order is not kept.

Column: SC-016-D5SC00064E-s001.pdf-52-Unnamed_0
Genes (8): SUPT20H, C2, C7, C6, C5, C12orf57, C9, C4A

Column: SC-016-D5SC00064E-s001.pdf-52-Unnamed_1
Genes (7): C7, C12orf57, C5, C3, PLAC8, C6, C9

Column: SC-016-D5SC00064E-s001.pdf-53-Atom
Genes (6): C6, C12orf57, C2, C3, C4A, C9

Column: SC-016-D5SC00064E-s001.pdf-53-Atom_2
Genes (6): C6, C2, C12orf57, C7, C3, C9

Column: SC-016-D5SC00064E-s001.pdf-53-Atom_4
Genes (6): C6, C7, SUPT20H, C12orf57, C9, PLAC8
